Gene lists read by software from the paper's tables and supplementary files (Rummagene). Names were converted to human gene symbols, whatever the organism studied; row order is not kept.

Genes (9): APOE CKB CKMT1A CKMT1B CKMT2 GATM PCSK9 SLC22A12 SLC22A2
Column: ijms-25-10686.nxml-Table_2-Laboratory_Test_Parameter

Paper: PMC11476782
